Gene lists read by software from the paper's tables and supplementary files (Rummagene). Names were converted to human gene symbols, whatever the organism studied; row order is not kept.

Genes (15): BCOR, ANKRD26, ASXL1, ATM, B2M, ARID1A, BCL6, ARID2, ARID1B, BCL2, BIRC3, ASXL2, BCORL1, ARID5B, APC
Column: 12885_2021_9076_MOESM2_ESM.xlsx-NGS_panel-ABL1
Caption: [12]. Summarily, targeted genomic sequencing of 172 leukemia recurrent mutated genes (listed in Table **S2**)  Additional file 2: Table S2. Genomic mutation detection panel

Genes (14): CALR, CD58, CD79A, BTK, BTG1, BRCA2, CCND2, CD274, CBL, BRCA1, CARD11, CD28, CCND1, CCND3
Column: 12885_2021_9076_MOESM2_ESM.xlsx-NGS_panel-BRAF
Caption: [12]. Summarily, targeted genomic sequencing of 172 leukemia recurrent mutated genes (listed in Table **S2**)  Additional file 2: Table S2. Genomic mutation detection panel

Genes (15): CHD8, CSMD1, CDKN2A, CSF3R, CREBBP, CDKN1A, CRLF2, CSF1R, CRBN, CEBPA, CDKN2B, CTCF, CDKN2C, CEBPE, CIITA
Column: 12885_2021_9076_MOESM2_ESM.xlsx-NGS_panel-CD79B
Caption: [12]. Summarily, targeted genomic sequencing of 172 leukemia recurrent mutated genes (listed in Table **S2**)  Additional file 2: Table S2. Genomic mutation detection panel

Genes (15): EP300, ETNK1, DHX15, ECT2L, ERBB3, DNM2, DDX3X, EED, DIS3, ETV6, EGFR, EGR2, DNMT3A, DDX41, EPOR
Column: 12885_2021_9076_MOESM2_ESM.xlsx-NGS_panel-CXCR4
Caption: [12]. Summarily, targeted genomic sequencing of 172 leukemia recurrent mutated genes (listed in Table **S2**)  Additional file 2: Table S2. Genomic mutation detection panel

Genes (15): TENT5C, FAT1, GATA3, GATA1, IDH2, FOXO1, IKZF1, FBXW7, IDH1, GATA2, IGLL5, HRAS, GNA13, FLT3, ID3
Column: 12885_2021_9076_MOESM2_ESM.xlsx-NGS_panel-EZH2
Caption: [12]. Summarily, targeted genomic sequencing of 172 leukemia recurrent mutated genes (listed in Table **S2**)  Additional file 2: Table S2. Genomic mutation detection panel

Genes (15): KRAS, KDM6A, MECOM, IRF4, JAK3, MAPK1, JAK2, KMT2A, JAK1, MAP2K1, KMT2D, IL7R, KLF2, KIT, KMT2C
Column: 12885_2021_9076_MOESM2_ESM.xlsx-NGS_panel-IKZF3
Caption: [12]. Summarily, targeted genomic sequencing of 172 leukemia recurrent mutated genes (listed in Table **S2**)  Additional file 2: Table S2. Genomic mutation detection panel

Genes (14): NFKB2, MEF2B, PAX5, NOTCH2, NFKBIE, NPM1, MYC, NF1, NOTCH1, MPL, PDCD1LG2, MYD88, NFKB1, NRAS
Column: 12885_2021_9076_MOESM2_ESM.xlsx-NGS_panel-MED12
Caption: [12]. Summarily, targeted genomic sequencing of 172 leukemia recurrent mutated genes (listed in Table **S2**)  Additional file 2: Table S2. Genomic mutation detection panel

Genes (15): PTPN11, RB1, PHF6, PLCG2, PLCG1, PTPRD, PIGA, PIM1, PPM1D, RAF1, PDGFRB, PRDM1, RAD21, PTEN, PIK3CA
Column: 12885_2021_9076_MOESM2_ESM.xlsx-NGS_panel-PDGFRA
Caption: [12]. Summarily, targeted genomic sequencing of 172 leukemia recurrent mutated genes (listed in Table **S2**)  Additional file 2: Table S2. Genomic mutation detection panel

Genes (15): SOS1, SMC2, SRP72, SAMHD1, SETD2, SMC1A, SMC3, SRSF2, RUNX1, SF3B1, SETBP1, RPS15, SH2B3, SPEN, RHOA
Column: 12885_2021_9076_MOESM2_ESM.xlsx-NGS_panel-RELN
Caption: [12]. Summarily, targeted genomic sequencing of 172 leukemia recurrent mutated genes (listed in Table **S2**)  Additional file 2: Table S2. Genomic mutation detection panel

Genes (15): TBL1XR1, STAT4, STAT6, TCF3, TET1, TET2, TNFAIP3, TNFRSF14, SUZ12, STAT2, TP53, STAT5A, STAT5B, STAT1, STAT3
Column: 12885_2021_9076_MOESM2_ESM.xlsx-NGS_panel-STAG2
Caption: [12]. Summarily, targeted genomic sequencing of 172 leukemia recurrent mutated genes (listed in Table **S2**)  Additional file 2: Table S2. Genomic mutation detection panel

Genes (11): TRAF3, TYK2, ZAP70, TP73, ZRSR2, XPO1, UNC13D, ZBTB7A, U2AF1, WT1, ZMYM3
Column: 12885_2021_9076_MOESM2_ESM.xlsx-NGS_panel-TP63
Caption: [12]. Summarily, targeted genomic sequencing of 172 leukemia recurrent mutated genes (listed in Table **S2**)  Additional file 2: Table S2. Genomic mutation detection panel

Paper: PMC8670244
